Source: Rummagene, which extracts columns of genes from supplementary tables. Genes are given as human symbols even where the study used another organism, and not in the table's order.

Genes (2049): AAGAB, AAK1, AAMP, AAR2, AARS1, ABCA5, ABCB7, ABCB8, ABCD4, ABCE1, ABCF3, ABHD13, ABHD14B, ABHD3, ABLIM1, ABRACL, ABRAXAS1, ACAA1, ACAD10, ACAD9, ACADM, ACADVL, ACAP1, ACIN1, ACO2, ACSL3, ACSL5, ACTN1, ACTR1B, ACYP1, ADA, ADD3, ADI1, ADISSP, ADPRS, ADSL, ADSS2, ADTRP, AFF4, AFG3L2, AGAP2, AGGF1, AGO1, AGO2, AIMP1, AK3, AK5, AKAP10, AKAP7, AKAP8, AKAP8L, AKIRIN1, AKTIP, ALAS1, ALDH9A1, ALG11, ALG12, ALG13, ALG2, ALG6, ALKBH7, ALYREF, AMD1, AMY2B, ANAPC16, ANAPC4, ANAPC5, ANAPC7, ANGEL2, ANK3, ANKIB1, ANKLE2, ANKRD12, ANKRD17, ANKRD26, ANKRD36, ANKRD36B, ANKRD36C, ANKRD49, ANKRD55, ANKZF1, ANP32B, ANXA2R, ANXA6, ANXA7, AP1G2, AP1M1, AP3M2, APBA2, APBB1, APEH, APEX1, APIP, APOL3, APOL6, APPBP2, APPL1, APRT, AQP3, AQR, ARF4, ARFGEF1, ARFGEF2, ARFRP1, ARHGAP15, ARHGAP45, ARHGEF3, ARID2, ARID4B, ARK2N, ARL14EP, ARL16, ARL17B, ARL2BP, ARL6IP1, ARL6IP6, ARMC1, ARMH1, ARPC5, ASCC3, ASF1A, ASH2L, ASNSD1, ASPSCR1, ASTE1, ATAD1, ATF2, ATF6, ATF7, ATF7IP2, ATG10, ATG14, ATG7, ATIC, ATM, ATMIN, ATOX1, ATP10A, ATP11B, ATP1A1, ATP5MG, ATP5MJ, ATP5MK, ATP5PD, ATP5PO, ATP6AP2, ATP6V0E2, ATP6V1G1, ATP6V1H, ATP8A1, ATPAF1, ATPAF2, ATR, ATRAID, ATRX, ATXN3, ATXN7L3B, AVL9, AZIN1, B3GAT3, B4GALT3, BABAM1, BACH2, BAD, BAG3, BBIP1, BBS2, BCAS2, BCAS4, BCCIP, BCL11B, BCL2, BCL7B, BCL7C, BECN1, BEX2, BEX3, BEX4, BICRAL, BIN1, BIN2, BIRC2, BIRC3, BIRC6, BLCAP, BLOC1S4, BMAL1, BPTF, BRAT1, BRD1, BRD8, BRMS1, BSDC1, BTAF1, BTBD6, BTF3, BTN3A1, BTN3A3, BUB3, BUD31, BZW2, C11orf58, C12orf57, C12orf76, C15orf40, C18orf32, C19orf25, C1D, C1QBP, C1orf52, C6orf62, C6orf89, C8orf33, CA5B, CA6, CAB39, CACYBP, CALCOCO2, CALU, CAMK2D, CAMK2G, CAMK4, CAMLG, CAP1, CAPRIN1, CARMIL2, CARS1, CASC3, CASP6, CASP8AP2, CBFB, CBX3, CBX5, CCAR1, CCDC107, CCDC167, CCDC22, CCDC25, CCDC66, CCDC7, CCDC82, CCDC90B, CCDC91, CCDC93, CCM2, CCND2, CCNG1, CCNL2, CCNT2, CCR7, CCS, CCSER2, CCT4, CCT5, CCT6A, CCT7, CCZ1B, CD27, CD28, CD3D, CD3E, CD4, CD40LG, CD5, CD52, CD6, CD8B, CD96, CDC14A, CDC25B, CDC37, CDC37L1, CDC42SE2, CDC50A, CDK11A, CDK11B, CDK4, CDK5R1, CDK5RAP1, CDK9, CEBPZOS, CELF1, CENPC, CENPK, CENPT, CEP104, CEP135, CEP250, CEP290, CEP44, CEP57, CERS2, CES2, CFAP20, CFAP36, CHCHD5, CHCHD7, CHD3, CHD8, CHERP, CHMP3, CHMP7, CHTF8, CHURC1, CIAPIN1, CIB1, CINP, CISD2, CISH, CIZ1, CKAP2, CLASP1, CLCN3, CLEC2D, CLNS1A, CLPP, CMPK1, CMSS1, CMTM3, CMTM7, CMTR1, CNBP, CNDP2, CNN2, CNOT1, CNOT2, CNOT7, CNOT8, CNPY2, CNST, COG1, COG2, COG3, COG4, COMMD10, COMMD6, COMMD8, COP1, COPA, COPB1, COPS4, COPS7B, COPS8, COPS9, COQ10B, COQ8A, CORO2A, COX11, COX14, COX19, COX6C, COX7A2L, COX7B, COX7C, CPNE3, CPSF3, CRBN, CREBL2, CREG1, CRIP1, CRKL, CRLF3, CRLS1, CROCC, CRTC2, CRTC3, CS, CSDE1, CSE1L, CSGALNACT1, CSNK1A1, CSPP1, CSTF2T, CTBS, CTC1, CTDSPL2, CTNNB1, CTR9, CUEDC2, CUL1, CUL4A, CUTC, CWC22, CWF19L2, CXXC1, CYB561D1, CYB5A, CYB5B, CYB5D2, CYC1, CYFIP2, CYLD, CYTH1, CYTH2, DAP, DAP3, DARS1, DCAF1, DCAF10, DCAF13, DCAF5, DCAF6, DCHS1, DCK, DCP1A, DCTN4, DCTN5, DCUN1D4, DCXR, DDA1, DDHD2, DDI2, DDIT4, DDX1, DDX10, DDX27, DDX41, DDX42, DDX5, DDX54, DDX55, DDX56, DDX6, DEDD, DEF6, DEGS1, DENND1C, DENND2D, DENND5A, DENR, DGCR2, DGCR6L, DGKA, DGKZ, DGUOK, DHRS3, DHX15, DHX30, DHX35, DHX36, DHX9, DIDO1, DIMT1, DIP2B, DIS3L, DIS3L2, DKC1, DLD, DLG1, DLGAP4, DMAC1, DMAC2L, DMTF1, DNAH1, DNAJA2, DNAJB1, DNAJB14, DNAJC10, DNAJC16, DNAJC19, DNAJC9, DNMT1, DNMT3A, DNPH1, DOCK10, DONSON, DPF2, DPH3, DPH5, DPH7, DPM1, DPP4, DPP7, DPP8, DPYD, DRG1, DSTN, DSTYK, DUS1L, DUS3L, DUSP11, DUT, DYNLL2, DYRK2, EAPP, EBNA1BP2, EBPL, ECD, ECHDC2, EDEM1, EED, EEF1A1, EEF2, EEIG1, EFCAB14, EGLN1, EI24, EIF2A, EIF2B1, EIF2B3, EIF2B4, EIF2B5, EIF2S3, EIF3B, EIF3C, EIF3D, EIF3E, EIF3F, EIF3G, EIF3H, EIF3J, EIF3L, EIF3M, EIF4A2, EIF4G1, EIF4G2, ELK3, ELMOD3, ELP1, ELP5, EMC1, EMC4, EMC6, EMC8, EMD, EMG1, ENOSF1, EP400, EPB41, EPHB6, EPHX2, EPN1, EPRS1, EPS15, EPS15L1, ERAP1, ERAP2, ERC1, ERCC3, ERCC5, ERG28, ERGIC2, ERP27, ERP29, ESCO1, ESD, ESF1, ESYT1, ESYT2, ETFDH, ETFRF1, ETNK1, ETS1, EVL, EWSR1, EXOC7, EXOSC2, EXOSC8, EZH1, FAAH2, FAF1, FAF2, FAM107B, FAM114A2, FAM133B, FAM162A, FAM220A, FAM3A, FANCD2, FARSB, FASTKD4, FAU, FBLN5, FBXL15, FBXL16, FBXO3, FBXO32, FBXO34, FBXO44, FBXW4, FCF1, FCMR, FHIP2B, FHIT, FIP1L1, FKBP3, FLAD1, FLYWCH1, FMR1, FNTA, FOXJ3, FOXO1, FOXP1, FOXRED1, FPGS, FRA10AC1, FRYL, FUBP1, FUBP3, FXR1, FYB1, FYTTD1, G3BP1, GALC, GALNT11, GALT, GAN, GAPVD1, GART, GATA3, GBP1, GBP3, GCC2, GDE1, GFM1, GGT7, GID8, GIGYF2, GIMAP1, GIMAP2, GIMAP4, GIMAP5, GIMAP6, GIMAP7, GIMAP8, GLG1, GLO1, GLT8D1, GLUD1, GLYR1, GMPS, GNL2, GNL3, GOLGA8A, GOLGA8B, GOLPH3, GOPC, GOT2, GPATCH11, GPHRA, GPHRB, GPN1, GPR108, GPR132, GPR155, GPR174, GPR183, GPRIN3, GPS1, GRAMD1A, GRAP, GRAP2, GRSF1, GSS, GSTK1, GSTM1, GSTM2, GTF2B, GTF2F2, GTF2H1, GTF2H5, GTF2IRD2, GTF2IRD2B, GTF3A, GTF3C2, GTPBP8, GYPC, H1-2, H1-3, H1-4, H2AZ1, H4C3, H6PD, HADH, HADHA, HAGH, HAPLN3, HAPSTR1, HARS1, HARS2, HAT1, HAUS1, HAUS3, HAUS5, HBS1L, HCFC1, HCFC1R1, HDAC1, HDAC3, HEATR5B, HEATR6, HECTD3, HELB, HEMK1, HERC4, HGS, HIBCH, HINT1, HIRIP3, HIVEP1, HIVEP2, HK1, HM13, HMCES, HMGA1, HMGN1, HMGN3, HMGN4, HMGXB3, HNRNPA1L2, HNRNPA1L3, HNRNPC, HNRNPF, HNRNPH3, HNRNPK, HNRNPLL, HNRNPM, HNRNPU, HOOK2, HOXB2, HP1BP3, HSBP1L1, HSD17B11, HSF2, HSP90AB1, HSP90B1, HSPA4, HSPA5, HSPA8, HSPA9, HSPBAP1, HSPD1, HSPE1, HSPH1, HTATIP2, IARS1, ICAM2, ICAM3, ICE1, ICE2, IDNK, IFI35, IFIT5, IFITM1, IFNAR1, IFNAR2, IFT20, IFT38, IGBP1, IGF1R, IKZF1, IKZF5, IL11RA, IL12RB1, IL16, IL24, IL27RA, IL32, IL6R, IL6ST, IL7R, ILF2, ILF3, IMMP1L, IMPDH2, INF2, ING4, INPP4A, INPP4B, INTS10, INTS11, INTS14, IPCEF1, IQCB1, ISCA1, ISCA2, ITFG2, ITGA6, ITGB1BP1, ITGB7, ITK, ITM2A, ITPKB, JADE1, JADE2, JAGN1, JAK3, JTB, KANSL2, KANTR, KARS1, KAT14, KAT7, KAT8, KCNA3, KCTD13, KCTD18, KCTD7, KDM3A, KDM4C, KDM5B, KDM5D, KHDC4, KHSRP, KIAA0586, KIAA1191, KIF22, KIF2A, KIN, KIZ, KLF7, KLHDC2, KLHDC3, KLHL21, KLHL24, KLHL28, KLHL3, KLHL36, KLHL6, KLHL9, KMT2A, KPNA3, KPNA5, KPNA6, KRCC1, KRI1, KRR1, KRT10, KXD1, L3HYPDH, LAGE3, LARP1, LARP1B, LARP4, LARS1, LAS1L, LBH, LCK, LCLAT1, LDB1, LDHB, LDLRAP1, LEF1, LEMD3, LEPROTL1, LETMD1, LGALS3BP, LIG1, LIMD2, LINS1, LIX1L, LMAN1, LMAN2, LMBR1, LMBRD1, LMF2, LNPEP, LONP1, LPAR6, LRCH4, LRPPRC, LRRC41, LRRC8B, LRRC8C, LSM5, LSR, LTBP3, LTBP4, LUC7L, LUC7L3, LY9, LYRM1, LYRM7, LYSMD2, LZIC, M6PR, MACF1, MAD1L1, MAGED1, MAGEH1, MAGOHB, MAL, MALT1, MAML2, MAN1C1, MAN2A1, MAP2K6, MAP3K1, MAP3K13, MAP4K1, MAP4K4, MAPKAP1, MAPKAPK5, MAPRE2, MARCHF6, MAT2B, MBD3, MBNL1, MCCC1, MCCC2, MCEE, MCM3, MCM3AP, MCMBP, MCRIP2, MCUB, MDFIC, MDH1, MDN1, MEAF6, MED1, MED10, MED12, MED16, MED23, MED29, MED4, MED6, MEI1, MESD, METAP1, METAP2, METTL14, METTL17, METTL23, METTL26, METTL3, METTL4, METTL8, MFAP1, MFF, MFNG, MFSD6, MGA, MGAT4A, MGMT, MGST3, MIA3, MICAL1, MICU2, MIGA2, MIMS2, MKRN1, MLH1, MLLT3, MLXIP, MMADHC, MMS19, MORC3, MORF4L1, MORF4L2, MOV10, MPG, MPHOSPH10, MPHOSPH6, MPI, MPP7, MPPE1, MR1, MRI1, MRPL11, MRPL12, MRPL20, MRPL22, MRPL3, MRPL32, MRPL4, MRPL42, MRPL43, MRPL47, MRPL49, MRPL50, MRPL52, MRPL57, MRPL9, MRPS10, MRPS11, MRPS16, MRPS17, MRPS18C, MRPS21, MRPS25, MRPS26, MRPS31, MRPS33, MRRF, MRS2, MSH6, MSL2, MSL3, MSTO1, MT-ATP8, MT-ND4L, MT1X, MTERF4, MTF2, MTHFD2, MTM1, MTMR1, MTPAP, MTR, MTREX, MTRF1, MTRFR, MTX2, MTX3, MUS81, MX1, MYBBP1A, MYC, MYNN, MZT2A, MZT2B, N4BP2L1, NAA15, NAA16, NAA35, NAA38, NAA50, NAT10, NAXE, NBAS, NBPF1, NBPF15, NBPF19, NBPF9, NCAPD2, NCAPH2, NCBP2, NCBP2AS2, NCOR1, NCOR2, NDFIP1, NDUFA11, NDUFA12, NDUFAF7, NDUFB2, NDUFB8, NDUFB9, NDUFC1, NDUFS5, NDUFV3, NECAP2, NEK7, NEK9, NELL2, NET1, NF2, NFATC1, NFIC, NFKB2, NFX1, NGRN, NHP2, NIF3L1, NIFK, NIPSNAP1, NIPSNAP2, NIT2, NKTR, NLE1, NME3, NME4, NMI, NMRK1, NMT2, NNT, NOAZFP, NOB1, NOC2L, NOL11, NOL4L, NOL8, NOL9, NOLC1, NONO, NOP14, NOP2, NOP53, NOP58, NOSIP, NPAT, NPM1, NR2C1, NR2C2AP, NSL1, NSUN2, NSUN6, NUAK2, NUCB1, NUCB2, NUCLEOLIN, NUDC, NUDCD2, NUDCD3, NUDT16L1, NUP107, NUP133, NUP155, NUP210, NUP43, NUP85, NUTF2, NXPE3, OAS2, OAT, OCIAD1, OCIAD2, ODF2L, OFD1, OGFOD1, OLA1, ORC3, ORC4, ORC5, ORMDL1, OS9, OSBPL9, OSGEP, OST4, OTUD4, OTUD5, OTULIN, OTULINL, OXA1L, OXLD1, OXNAD1, OXR1, P4HB, P4HTM, PA2G4, PAFAH1B3, PAG1, PAIP2, PAPSS1, PAQR8, PARP1, PARP10, PASK, PATJ, PAXBP1, PBRM1, PBX4, PBXIP1, PCED1A, PCED1B, PCIF1, PCM1, PCMTD2, PCNP, PCNX2, PCYOX1, PDCD10, PDCD4, PDCD5, PDE3B, PDE4DIP, PDE6D, PDE7A, PDK1, PDS5A, PEBP1, PEPD, PEX1, PEX11B, PEX19, PFDN1, PFDN5, PFKP, PGRMC2, PHACTR4, PHC3, PHF3, PHF7, PHTF2, PHYKPL, PI4KB, PIAS1, PIAS2, PIBF1, PIGC, PIGG, PIGL, PIGM, PIGN, PIGX, PIK3C2A, PIK3C3, PIK3CD, PIK3CG, PIK3IP1, PIK3R1, PIM1, PIM2, PIN4, PITPNB, PLAA, PLCG1, PLEKHA1, PLEKHA3, PLEKHB1, PLEKHG2, PLPBP, PLRG1, PLXDC1, PMF1, PMPCA, PMPCB, PMS1, PMS2, PNN, PNO1, PNPT1, PNRC2, POLD2, POLDIP2, POLG2, POLR1D, POLR1F, POLR2I, POLR3A, POLR3GL, POLR3K, POM121, POM121C, POP5, PPA1, PPA2, PPDPF, PPHLN1, PPID, PPIE, PPIH, PPIL2, PPIL4, PPIP5K2, PPM1K, PPP1R2, PPP1R3E, PPP1R7, PPP2R2D, PPP2R5D, PPP4R3A, PPP5C, PPP6C, PPP6R2, PPT1, PPWD1, PQBP1, PRCC, PRDM2, PRDX2, PRDX3, PRDX4, PREB, PRELID3B, PRIM1, PRKACB, PRKAG2, PRKAR1A, PRKCA, PRKCH, PRKCQ, PRKCSH, PRKRA, PRMT1, PRMT2, PRMT7, PRNP, PRPF3, PRPF39, PRPF6, PRPS1, PRPS2, PRPSAP1, PRPSAP2, PRRC1, PRUNE1, PSIP1, PSMA1, PSMB10, PSMC2, PSMC6, PSMD10, PSMD14, PSMD2, PSMD5, PSMD6, PSMD9, PSMG2, PSMG4, PTBP1, PTCD3, PTGES3, PTPA, PTPN4, PUM3, PUS7L, PWWP2A, PYCR2, QRSL1, QTRT1, R3HDM1, RAB11B, RAB1B, RAB22A, RAB2A, RAB3GAP1, RAB3GAP2, RABGAP1, RABL2A, RABL3, RACK1, RAD1, RAD23A, RAD50, RAD51C, RAD52, RAD54L2, RALA, RALGAPA1, RALGAPA2, RANBP2, RANGAP1, RAP1A, RAPGEF6, RARS1, RASA2, RASGRF2, RASGRP1, RASGRP2, RASSF5, RBBP5, RBBP6, RBM12, RBM14, RBM19, RBM26, RBM28, RBM48, RBMS1, RBMX, RBMXL1, RBSN, RCAN3, RCC1L, RCN2, RDH11, RDH14, RECK, RELA, REPS1, REST, RETREG1, REX1BD, REXO2, RFFL, RFTN1, RFWD3, RFX7, RGL4, RGS10, RHOF, RHOH, RIC3, RIF1, RIOK1, RIPK1, RIPOR2, RMDN1, RMDN3, RMND5A, RNASEH1, RNASEH2B, RNF10, RNF114, RNF126, RNF138, RNF139, RNF157, RNF167, RNF170, RNF20, RNF216, RNF220, RNF34, RNF4, RNGTT, RNMT, RORA, RP9, RPA1, RPAIN, RPAP2, RPAP3, RPL10, RPL10A, RPL11, RPL12, RPL13, RPL13A, RPL14, RPL15, RPL18, RPL18A, RPL19, RPL23, RPL23A, RPL24, RPL26, RPL27, RPL27A, RPL28, RPL29, RPL3, RPL30, RPL31, RPL32, RPL34, RPL35, RPL35A, RPL36, RPL36AL, RPL37, RPL37A, RPL38, RPL39, RPL4, RPL41, RPL5, RPL6, RPL7, RPL7A, RPL8, RPL9, RPLP0, RPLP1, RPLP2, RPP30, RPP38, RPRD2, RPS11, RPS12, RPS13, RPS14, RPS15, RPS15A, RPS16, RPS19, RPS2, RPS20, RPS21, RPS23, RPS24, RPS25, RPS27, RPS27A, RPS27L, RPS28, RPS29, RPS3, RPS3A, RPS4X, RPS4Y1, RPS5, RPS6, RPS6KB1, RPS7, RPS8, RPSA2, RPUSD3, RRP1B, RSAD1, RSL1D1, RSL24D1, RSPRY1, RSRP1, RTCB, RTL10, RTL8C, RTRAF, RTTN, RUVBL1, RWDD1, RYK, S1PR1, SAE1, SAFB, SAMM50, SAP18, SARAF, SART1, SART3, SATB1, SBDS, SBF1, SBF2, SBNO1, SC5D, SCAP, SCFD1, SCML4, SCO1, SCOC, SCYL1, SCYL3, SDAD1, SDHA, SDHAF2, SDR39U1, SEC23A, SEC23IP, SEC61A1, SELENOF, SELENOM, SELL, SELPLG, SEPTIN1, SEPTIN6, SERINC1, SERINC5, SERP1, SERPINB9, SESN1, SESN3, SETD1B, SETD2, SETD3, SETD4, SF3B1, SF3B3, SF3B4, SFI1, SFMBT1, SFXN1, SGK3, SGSH, SGTA, SGTB, SH2D3A, SH3GLB2, SH3YL1, SHQ1, SIDT1, SIGIRR, SIGMAR1, SIKE1, SIRPG, SIRT5, SIT1, SIVA1, SKIC3, SKIC8, SKP1, SLC10A3, SLC16A7, SLC23A2, SLC25A13, SLC25A39, SLC2A4RG, SLC30A5, SLC30A7, SLC30A9, SLC35A3, SLC35D1, SLC35H1, SLC36A4, SLC38A1, SLC38A2, SLC39A13, SLC39A8, SLC40A1, SLC46A3, SLC4A1AP, SLC5A6, SLC61A1, SLC7A6, SLC7A6OS, SLC8B1, SLC9A9, SLF2, SLFN5, SLIRP, SLK, SLMAP, SLU7, SLX4IP, SMAD4, SMARCA4, SMARCA5, SMARCC2, SMARCD2, SMC1A, SMC3, SMC5, SMG1, SMIM26, SMIM30, SMIM7, SMPD4, SNAPC3, SNRNP200, SNRPA1, SNRPD1, SNRPF, SNRPG, SNW1, SNX19, SNX4, SNX9, SOD1, SON, SOS2, SP4, SPART, SPATA13, SPDYE18, SPDYE2, SPDYE21, SPDYE3, SPIN1, SPINT2, SPNS3, SPOCK2, SPOP, SPPL2B, SPTBN1, SPTLC1, SPTY2D1, SRFBP1, SRM, SRP19, SRP54, SRP68, SRP9, SRPK1, SRPRA, SRRM1, SRRT, SRSF1, SRSF10, SRSF11, SRSF2, SRSF4, SRSF5, SRSF6, SRSF8, SRSF9, SS18, SS18L2, SSB, SSBP2, SSBP3, SSNA1, SSR1, ST13, ST3GAL2, ST6GAL1, STAG1, STAM, STARD7, STAT1, STAT4, STAT5B, STIM1, STK11, STK24, STK26, STMN3, STN1, STRAP, STT3A, STT3B, STUB1, STX17, STX2, STXBP3, STYX, SUCLA2, SUCO, SULT1B1, SUMO1, SUN1, SUN2, SUPT20H, SUPT7L, SUSD3, SVIL, SYNE2, SYNJ2, SYPL1, SYS1, SZRD1, TAB2, TACC3, TADA3, TAF10, TAF7, TAF9B, TAGAP, TAPBPL, TAPT1, TARBP1, TARBP2, TARS3, TATDN1, TBC1D10A, TBC1D10C, TBC1D14, TBC1D17, TBC1D32, TBC1D4, TBCA, TBCD, TBCK, TBL1XR1, TBP, TBPL1, TC2N, TCEAL8, TCF12, TCF7, TDG, TDP2, TECPR1, TEFM, TERF2, TERF2IP, TESPA1, TEX10, TEX264, TFAM, TFB1M, TFDP1, TGFBR2, THADA, THAP1, THAP11, THAP12, THAP4, THAP5, THAP7, THEM4, THOC3, THUMPD3, THYN1, TIAM1, TIMCC, TIMM17B, TIMM23B, TIMM44, TIMM8B, TJAP1, TLE5, TLK1, TM2D1, TM2D3, TM7SF3, TM9SF2, TM9SF3, TM9SF4, TMBIM4, TMBIM6, TMC6, TMC8, TMCO1, TMED2, TMEM106A, TMEM106B, TMEM116, TMEM123, TMEM126B, TMEM131L, TMEM134, TMEM14B, TMEM167B, TMEM168, TMEM18, TMEM183A, TMEM184C, TMEM203, TMEM204, TMEM243, TMEM245, TMEM259, TMEM263, TMEM41A, TMEM41B, TMEM43, TMEM50A, TMEM63A, TMEM70, TMEM87A, TMEM94, TMIGD2, TMPO, TMX1, TMX3, TNFAIP8, TNFRSF10A, TNFRSF25, TNFSF12, TNFSF8, TNIK, TNKS2, TNRC6C, TOB1, TOM1L2, TOMM20, TOMM22, TOMM40, TOMM7, TOP2B, TOR1AIP1, TOR3A, TP53I13, TPP2, TRABD, TRABD2A, TRADD, TRAF1, TRAF3IP3, TRAK2, TRAM1, TRANK1, TRAPPC1, TRAPPC11, TRAPPC2, TRAPPC6A, TRAT1, TRERF1, TRIAP1, TRIM14, TRIM22, TRIM24, TRIM28, TRIM4, TRIM52, TRIP11, TRIP4, TRMO, TRMT1, TRMT6, TRMT61B, TSC2, TSEN15, TSHZ1, TSHZ2, TSLIG1, TSN, TSPAN14, TSPAN31, TSPYL2, TSPYL4, TSR2, TSTD1, TTC14, TTC19, TTC3, TTC39C, TTF2, TTN, TUBGCP6, TUT4, TWF1, TXK, TXNDC11, TXNDC12, TXNDC15, TXNIP, TXNL1, TXNRD1, TYW1, TYW3, TZMP1, UBA3, UBA52, UBAC2, UBAP1, UBAP2, UBASH3A, UBASH3B, UBE2D2, UBE2D3, UBE2D4, UBE2G1, UBE2H, UBE2J2, UBE2K, UBE2L3, UBE2N, UBE2Q2, UBE4A, UBIAD1, UBQLN2, UBR3, UBTF, UBXN1, UCKL1, UFD1, UFM1, UGCG, UGP2, UHMK1, UIMC1, ULK2, UQCC1, UQCC5, UQCR10, UQCR11, UQCRB, UQCRH, URI1, URM1, UROS, USE1, USP10, USP19, USP20, USP32, USP33, USP47, USP48, USP5, USP53, USP9Y, UTP11, UTP18, UTY, UXS1, UXT, VAMP1, VBP1, VEZF1, VIPR1, VIRMA, VMA12, VMA22, VOPP1, VPS13A, VPS13D, VPS26A, VPS26B, VPS26C, VPS33A, VPS35, VPS45, VPS51, VPS72, VPS8, VRK1, VRK3, VTI1A, WAPL, WDR1, WDR3, WDR36, WDR43, WDR5, WDR55, WDR6, WDR70, WDR74, WDR75, WDR77, WDR89, WDR91, WRNIP1, WWOX, XAF1, XPC, XPOT, XPR1, XRCC5, XRCC6, YDJC, YIF1B, YLPM1, ZAP70, ZBED5, ZBTB1, ZBTB20, ZBTB25, ZC3H4, ZC3H7A, ZC3H8, ZCCHC2, ZCCHC9, ZDHHC6, ZEB1, ZFAND1, ZFAND2B, ZFP62, ZFYVE27, ZGPAT, ZHX2, ZKSCAN8, ZMAT3, ZMYM2, ZNF101, ZNF107, ZNF121, ZNF141, ZNF146, ZNF148, ZNF160, ZNF195, ZNF217, ZNF22, ZNF236, ZNF26, ZNF266, ZNF286A, ZNF292, ZNF302, ZNF32, ZNF331, ZNF350, ZNF395, ZNF397, ZNF407, ZNF414, ZNF426, ZNF428, ZNF430, ZNF431, ZNF44, ZNF480, ZNF506, ZNF511, ZNF512, ZNF529, ZNF548, ZNF559, ZNF586, ZNF600, ZNF639, ZNF708, ZNF75A, ZNF76, ZNF766, ZNF770, ZNF773, ZNF83, ZNF831, ZNF84, ZNF875, ZNG1A, ZRANB2
Column: NIHMS1624031-supplement-1624031_Supp_Tab4.xlsx-Cluster_39_SS2-CD4_Naive_T
Caption: SCN7A and glutamate receptor GRIA1 suggest alveolar fibroblasts are excitable cells with glutamatergic input (**Supplementary Table 4**)

Genes (246): AAK1, ABLIM1, ACAP1, ADD3, ADTRP, ANXA2R, AP3M2, AQP3, ARHGAP15, ARHGAP45, ARID5B, ATM, BCL11B, BCL2, BEX2, BEX3, BIN1, BTF3, BTG1, C12orf57, CCR7, CD2, CD27, CD3D, CD3E, CD3G, CD40LG, CD48, CD5, CD6, CD8B, CDC14A, CHMP7, CLEC2D, CMPK1, COMMD6, COX7C, DGKA, DPP4, EEF1A1, EEF1B2, EEF1D, EEF1G, EEF2, EEIG1, EIF2S3, EIF3E, EIF3F, EIF3H, EIF3L, EIF4A2, EIF4B, EPHX2, ETS1, EVL, FBL, FBLN5, FBXO32, FCMR, FHIT, FLT3LG, FOXP1, FYB1, GIMAP1, GIMAP2, GIMAP4, GIMAP7, HBA1, HBA2, HBB, HINT1, HNRNPA1, HNRNPA1L2, HSPA8, IFITM1, IL32, IL6ST, IL7R, INPP4B, IPCEF1, ITK, KLF2, LAT, LBH, LCK, LDHB, LDLRAP1, LEF1, LEPROTL1, LIMD2, LIME1, LPAR6, LTB, MAL, MCUB, MYC, MYLIP, MZT2A, NACA, NACA2, NDFIP1, NELL2, NOP53, NOSIP, NPM1, NSD3, OCIAD2, OXNAD1, P2RY8, PABPC1, PASK, PBXIP1, PCED1B, PIK3IP1, PIM1, PIM2, PLEKHB1, PNISR, PRDX2, PRKCA, PSIP1, RACK1, RAPGEF6, RCAN3, RIPOR2, RPL10, RPL10A, RPL11, RPL12, RPL13, RPL13A, RPL14, RPL15, RPL17, RPL18, RPL18A, RPL19, RPL21, RPL22, RPL23, RPL23A, RPL24, RPL26, RPL27, RPL27A, RPL28, RPL29, RPL3, RPL30, RPL31, RPL32, RPL34, RPL35, RPL35A, RPL36, RPL36A, RPL37, RPL37A, RPL38, RPL39, RPL4, RPL41, RPL5, RPL6, RPL7, RPL7A, RPL8, RPL9, RPLP0, RPLP1, RPLP2, RPS10, RPS12, RPS13, RPS14, RPS15, RPS15A, RPS16, RPS17, RPS18, RPS19, RPS2, RPS20, RPS21, RPS23, RPS25, RPS27, RPS27A, RPS28, RPS29, RPS3, RPS3A, RPS4X, RPS4Y1, RPS5, RPS6, RPS7, RPS8, RPS9, RPSA, RPSA2, RSL1D1, SARAF, SATB1, SELL, SEPTIN1, SEPTIN6, SERINC5, SH3YL1, SIT1, SLFN5, SMDT1, SNRPD2, SPOCK2, SRSF5, SRSF8, ST13, STMN3, SUSD3, TAGAP, TC2N, TCF7, TESPA1, THEM4, TLE5, TMC8, TMEM123, TNFRSF25, TNFSF8, TNRC6B, TOB1, TOMM7, TPR, TPT1, TRABD2A, TRAF3IP3, TRAT1, TSHZ2, TTC39C, TXK, TXNIP, UBA52, UQCRB, VAMP2, ZC3HAV1, ZNF101
Column: NIHMS1624031-supplement-1624031_Supp_Tab4.xlsx-Cluster_39-CD4_Naive_T
Caption: SCN7A and glutamate receptor GRIA1 suggest alveolar fibroblasts are excitable cells with glutamatergic input (**Supplementary Table 4**)

Genes (420): ACAP1, ACP1, ACTN4, ACTR1B, ADAM8, ADD1, ADGRE5, ADGRG1, ADRB2, AFAP1L2, AKNA, AKTIP, ALOX5AP, AMZ2, ANKRD12, ANXA6, APBA2, APBB1IP, APMAP, APOBEC3G, APOBEC3H, ARAP2, ARF6, ARHGAP30, ARHGDIA, ARHGDIB, ARHGEF1, ARID4B, ARL6IP5, ARL6IP6, ARPC5L, ATP1B1, ATP2B4, ATRX, B2M, B3GAT3, BATF, BAZ1B, BCAS4, BDP1, BIN2, BTG1, BUB3, C12orf75, C16orf54, CABIN1, CAP1, CAPN12, CARD19, CASP8, CCDC107, CCDC167, CCDC85B, CCDC88C, CCL5, CCND2, CCSER2, CD2, CD244, CD247, CD320, CD3D, CD3E, CD3G, CD52, CD53, CD69, CD7, CD84, CD8A, CD8B, CD96, CD99, CDC123, CDC42SE2, CDK2AP2, CDKN1B, CEMIP2, CENPC, CFLAR, CHD9, CHST12, CITED2, CLEC2B, CLEC2D, CLIC1, CLK1, CLU, CNOT6L, COMMD7, COMMD8, CORO1A, CPNE1, CRTAM, CST7, CTDSP1, CTSW, CUTA, CXCR3, CXCR4, CXCR6, CYFIP2, CYTIP, DAD1, DAPK2, DDX24, DDX5, DEF6, DHRS7, DOK2, DSTN, DTD1, DUSP2, EAPP, ECI2, EMB, EML4, ETS1, EVI2A, EVL, F2R, FAS, FCRL6, FGD3, FGFBP2, FNBP1, FOXN3, FRMD4B, FYN, GABARAPL1, GATA3, GBP5, GCC2, GCLM, GFI1, GGA1, GIMAP6, GLIPR1, GLOD4, GNLY, GPR171, GUK1, GYG1, GZMA, GZMB, GZMH, GZMM, HCST, HLA-A, HLA-B, HLA-C, HLA-E, HLA-F, HMGB1, HMGB2, HMOX2, HNRNPDL, HOPX, ICAM3, ID2, IDH2, IFITM1, IFITM2, IFNG, IK, IKZF1, IKZF3, IL10RA, IL16, IL2RB, IL2RG, IL32, IL7R, IMPDH1, ITGA1, ITGA4, ITGAE, ITGB1, ITGB2, ITGB7, ITM2A, ITM2C, JAKMIP1, KCNA3, KIF21A, KIR2DL4, KIR3DL1, KLF6, KLRB1, KLRC1, KLRC2, KLRC3, KLRD1, KLRG1, KRT81, KRT86, LAG3, LASP1, LCK, LCP1, LCP2, LEPROTL1, LGALS1, LIME1, LPIN1, LRP10, LSP1, MATK, MBP, MDH2, MEAF6, MED10, MPHOSPH8, MRPS6, MTFP1, MYH9, MYL12A, MYL12B, MYO1F, MYO6, MZT2A, N4BP2L2, NAA50, NAALADL1, NAP1L4, NCAM1, NCOR1, NCR3, NHERF1, NIBAN1, NKG7, NR3C1, NSD3, NT5DC1, OASL, OCIAD2, OPTN, OXNAD1, P2RY10, P4HTM, PAIP2, PARP8, PAXX, PBXIP1, PCID2, PDGFD, PDLIM2, PELO, PERP, PGK1, PHF1, PHIP, PHLDA1, PIK3IP1, PIK3R1, PITPNC1, PLAAT3, PLAAT4, PLP2, PNISR, PNN, POLR3GL, PPDPF, PPP1R12A, PPP1R7, PPP2R2B, PPP2R5C, PRDM1, PRDX2, PRF1, PRKACB, PRKCH, PRMT1, PRMT2, PRPF38B, PSIP1, PSMB9, PSME1, PSTPIP1, PTGDR, PTGER4, PTPN22, PTPN4, PTPN7, PTPRA, PTPRC, PTPRCAP, PTTG1, PVRIG, RAB37, RABAC1, RAC2, RALGDS, RAP1A, RASAL3, RASGRP1, RASSF1, RASSF7, RBPJ, RESF1, RGCC, RGS1, RGS14, RGS9, RHOT2, RNF125, RNF126, RNF166, RNF19A, RPL7L1, RPS26, RPS3, RRAS2, RSRC2, RUNX3, S100A4, S1PR4, SACM1L, SAMD3, SAMSN1, SCML4, SEMA4D, SEPTIN1, SEPTIN11, SEPTIN7, SF3A2, SH2D1A, SH2D1B, SH2D2A, SH3BGRL3, SIGIRR, SKAP1, SKP1, SLA, SLA2, SLAMF6, SLC25A38, SLC2A4RG, SLC38A1, SLC4A7, SLC75A1, SLF1, SLFN5, SMC3, SNAP47, SNRPB, SOCS1, SOD1, SP100, SPNS3, SPSB3, SRSF11, SRSF2, SRSF9, SSBP4, ST3GAL1, ST6GALNAC6, STING1, STK17A, STK4, STMN3, STN1, STOM, STUB1, SUN2, SURF4, SYNE2, SYNGR1, SYNRG, SYTL1, SYTL3, TAF7, TAGAP, TAP1, TAPBP, TARP, TBC1D10C, TBCB, TBCC, TBCD, TBPL1, TBX21, TC2N, TERF2IP, TIGIT, TMC6, TMC8, TMCO1, TMEM14A, TMX4, TNFRSF18, TPST2, TRABD, TRAF3IP3, TSC22D3, TSC22D4, TSEN54, TSPAN2, TSPAN32, TSTD1, TUBA4A, TXNIP, UBASH3A, UBC, UBL3, VAMP2, VAV3, WIPF1, XCL1, XCL2, XPC, YPEL1, YWHAQ, ZAP70, ZBTB38, ZFP36, ZFP36L2, ZNF683, ZRSR2, ZYX
Column: NIHMS1624031-supplement-1624031_Supp_Tab4.xlsx-Cluster_40-Natural_Killer_T
Caption: SCN7A and glutamate receptor GRIA1 suggest alveolar fibroblasts are excitable cells with glutamatergic input (**Supplementary Table 4**)

Paper: PMC7704697 (part 21 of 30)
